Paper: PMC4808046
Gene lists read by software from the paper's tables and supplementary files (Rummagene). Names were converted to human gene symbols, whatever the organism studied; row order is not kept.

Column: oncotarget-07-0976-s002.xls-Refseq_ncRNAs-Unnamed_1
Caption: noncoding transcripts were respectively identified and were manually annotated in subclasses (Table 2 and **Supplementary Table S3**)
Genes (178): PSMD9 CNOT10 SCFD1 CREBZF ELAPOR1 MCU CARS1 GPATCH8 SRSF10 TKT DNAAF5 ZMAT1 RSRC2 GDAP1 NECAP1 ZNF195 TSN SMAD6 MTHFD2 CLPTM1 MAZ ABCD4 SEC13 UGGT1 ADGRV1 RBMX XAF1 TMEM67 PRMT1 NOB1 IDNK PPIP5K2 TARS2 SETD4 SAE1 PMS2 LYRM2 KLF6 MED21 AKR1E2 GLG1 STAT6 DNAJC7 DEDD2 CUEDC1 ALG3 VDAC1 ZCCHC18 UBE2L3 AGER SLC12A2 XPA SLC4A8 BCAP29 ZNF211 ROGDI TSEN15 RPP14 MCM2 SHMT2 FGFR2 FYTTD1 KHDRBS1 RBM34 LRR1 GULP1 RGS5 TWF1 DIABLO ZNF689 STX16 ITGA2 FBXO28 NKX3-1 DCTN1 ARK2C RCC1 PPP2R2D BCL7B POLR3E STXBP2 PPFIA2 E2F6 ASB13 LMLN ATP5MG SCAMP5 CNOT9 CMPK2 IFITM3 DOLPP1 MDM4 SEC11A TXNL1 ADARB1 ITPRIPL2 C6orf52 ACAD9 ENC1 MTERF4 HIGD1B SUV39H2 C19orf12 STOM SETMAR NABP1 UXS1 ABHD16A BRCA1 MAN1B1 MELK DLST DTNBP1 ZWILCH CIRBP MEAF6 SZRD1 ARMC8 ZNF142 INTS14 SMARCAD1 POC1B SLC38A9 POLE3 TJAP1 TMEM150A RETREG3 SIKE1 MBOAT1 GORAB G6PC3 SRPK1 GSTM3 API5 FAM193A SERPINB1 KLHDC9 IPO4 TMEM70 MGST1 BBS4 RNF7 ELAPOR2 GYS1 BLOC1S2 FKBP14 INTS2 ZNF267 PPP1R1C ARMCX6 CD58 CAPN1 ZNF30 MRPS2 KLHDC3 CNIH4 THBS3 TMEM39A ATF2 CTC1 ACP1 ONECUT1 UBE2W MRPS14 TMEM79 BPHL UMPS CALCOCO1 TYW3 PPWD1 ATG12 CCNDBP1 PPP4R1 RNF41 MTX2 TUBGCP2 AMN1 ACTR3B

Column: oncotarget-07-0976-s004.xlsx-5-common_DE_genes-Overerexpressed_genes; oncotarget-07-0976-s004.xlsx-5-common_DE_genes-Unnamed_9
Caption: be traced in clinical samples of breast cancer, a consensus list of 77 genes (**Supplementary Table S5**)
Genes (77): SCD C9orf152 DCLK1 CTSA SPRY4 ABCA12 ELAPOR1 TFF3 MUCL1 LRG1 S100A9 ENC1 CKMT1A PON2 ABCG1 GHR TMEM45A PRLR KRT81 DUSP6 SOWAHC TM4SF1 SELENBP1 CXCR4 SLC25A18 ACSS1 CEMIP CNN2 ASS1 HMGCS1 TNFRSF11B KRT86 KYNU LTB PLEKHA4 MGP CFB S100A6 QPRT COMT OAS2 SAT1 S100A8 CYP2J2 SERPINA3 CRABP1 TENT5C RRAGD ETV5 CASK PMP22 TGFB3 PSAT1 S1PR3 BCL6 ALDH3B2 CRACR2B UBE2L6 NIBAN1 MGAT4A CAB39L SACK1A S100A16 RETREG1 PHGDH CEACAM6 EDN1 TIMP1 NUCB2 SERPINA5 MUC1 PROM2 NUPR1 MAOA VIPR1 LCN2 CPEB2

Column: oncotarget-07-0976-s003.xlsx-Sheet1-Supplementary_Table_4; oncotarget-07-0976-s003.xlsx-Sheet1-Unnamed_2
Caption: events (Supplementary Figure S1). A complete list of such filtered events is reported in **Supplementary Table S4**
Genes (24): KNL1 TXLNG MAN1A2 MDN1 PPP4R1 BRCA2 CKAP5 MYOF MYO10 SYNE2 SYTL4 KTN1 SRSF10 FMR1 RPS6KB1 UTRN DIAPH3 DOCK1 SET MYO1B BDP1 VMP1 LIG1 NASP
